Paper: PMC6460474
Source: Rummagene, which extracts columns of genes from supplementary tables. Genes are given as human symbols even where the study used another organism, and not in the table's order.

Column: Table_4.XLSX-Co-expression_table-Unnamed_2
Caption: of OIR status. Simultaneously, Figure 5 presents a graphical visualization of the selected subnetwork (**Supplementary Table S4**)  List of protein-protein interactions (positive interaction) and miRNA-protein regulatory relationships (negative interaction) predictive of OIR and LIS  Click here for additional data file
Genes (54): IGFBP4, GPX3, ERBB4, CADM1, ATRN, CTBS, DSG2, CALCOCO1, APOC3, GUSB, CDH5, ACO1, LAMC1, CHI3L1, SERPINE1, GLUD1, FBP1, PLXND1, GHR, TANGO2, LDLR, CES1, NCAM2, CD2AP, SLITRK3, GNS, IGFBP5, ICAM1, EZR, PRCP, A2M, LEP, GSR, RTN4RL2, FURIN, NRP1, TAOK3, USP42, F2, APOC2, IGF2, CCT3, APOC4, PCYOX1, GPD1, FBN1, ARSA, CSPG5, GOLM1, PRSS8, F10, PCBD1, S100A9, CRP

Column: Table_3.XLSX-HPA_annotation-Unnamed_2; Table_3.XLSX-Protein-miRNA-Unnamed_2
Caption: the samples. Finally, protein intensity was derived by the sum of peptide-level intensities. See **Supplementary Table S3**  Tissue of origin analysis for differentially abundant plasma proteins based on RNA and protein-level evidence in the Human Protein Atlas database  Click here for additional data file
Genes (44): BCHE, IGFBP1, F10, ADH1C, LEP, APOC4, IGFBP2, PRAP1, FBP2, SAA4, APOC2, GNS, GPD1, APOE, HPD, SELPLG, LDLR, GPT, DSG2, LSR, ACY1, KRT8, SHBG, INHBC, CPM, INHBE, F9, FAH, CD2AP, SSC5D, ADH1A, FBP1, FHOD3, GLUD1, BHMT, SERPINF1, ALDOB, PSAT1, ART4, FABP4, VTN, PRG4, GHR, TAOK3

Column: Table_3.XLSX-Protein-protein_interactions-Unnamed_3
Genes (6): SHBG, GUSB, LDLR, GLUD1, EZR, FBP1

Column: Table_3.XLSX-Protein-protein_interactions-Unnamed_4
Genes (6): A2M, CES1, PCSK9, ICAM1, FBP2, CRP

Column: Table_1.XLSX-protein_statistics-Protein; Table_1.XLSX-protein_normalized_data-Protein
Caption: miRNAs (p-value < 0.01, Figure 1C) and 44 proteins (q-value < 0.05, Figure 1D) (**Supplementary Table S1**)  Normalized microRNA and proteomics data and results of differential expression analysis  Click here for additional data file
Genes (1484): IGFALS, NEXN, PLOD1, ARPC4, RPS28, LAMP1, ZBED1, F5, TXNRD1, FBLN2, ICAM2, FHL1, CA1, LTBP2, LY6G6F, HSPE1, TWF2, TUBA4A, PCSK1N, JAML, CACNA2D1, CD84, DNASE2, MBL2, LMNB1, PDCD5, LILRA3, A1BG, EHD1, RAD23A, DNAJC3, ADAM10, TGFBR3, RTN4, S100A6, MDH1, CBR1, IST1, TPI1, DCTN2, SPTBN1, MYH8, ARPC2, EIF5A, PDCD6IP, PIK3IP1, APOE, PLXND1, ITGA1, CRTAC1, NECTIN1, LOX, NOTCH2, APOL3, RNASET2, FCRL5, PTPN18, CLIC4, ACY1, CHRD, ST6GALNAC1, SUPT6H, RSU1, WARS1, CORO1C, GLRX3, HAGH, LUM, TNXB, ARG1, HAVCR2, EEF1D, EMILIN2, FGFR1, SUMF2, F13A1, SERPINB3, CDH15, ELOB, DCD, CDH13, WDR1, PLXNB1, HLCS, AIFM1, ROBO4, OXSR1, YWHAB, PLD3, NENF, LAMC1, CTSA, SNCA, USP5, RGS18, CLU, ENPP1, GSTP1, MANF, SH3BGRL, ACTN2, PCOLCE, S100A9, APMAP, MIF, MSTN, NACA, LIPC, VWF, PAFAH1B2, NDST1, C5, CLSTN1, PDGFA, CTTN, C8A, ANXA4, ESAM, SPARCL1, ENDOD1, WFIKKN2, F7, MUCL1, SLAMF1, PGLYRP2, CD2AP, HBB, FAH, RANBP1, IRAG2, TCN2, C1R, FOLR3, CPN1, ARHGAP18, EXTL2, TLR9, CTSB, CES2, SUSD5, ARSA, EEF1G, ARF5, GM2A, HBA1, ISLR, TGM3, PRG2, CANX, SNED1, LCAT, MAPRE1, SH3BGRL2, WDR44, KRT83, ACTN4, GALNT5, CHI3L1, DPYSL2, B3GNT2, CRELD1, APOM, CYB5A, YWHAH, PDLIM5, MELTF, SDK2, IGFBP4, ATRN, PYGL, CRIP1, A2M, ADH4, YWHAE, PTPRB, APOL1, PNLIP, PA2G4, PTPRM, AGRN, CDHR2, GPNMB, CZIB, LAMP2, APLP1, NTRK3, NID1, TCN1, TREML1, PTMS, APOC4, LYVE1, NUDT5, TMOD3, PACS1, FSCN1, CPB1, SDC4, SECTM1, EZR, DENR, MUC1, GSN, DPP4, ANGPTL7, PSMA2, PRUNE1, PSAP, CASP3, GPX3, CD109, CLTC, MYLK, KRT6B, LDHB, FCN2, MANSC1, ACTN1, HSPB1, CDHR5, EGFR, BTD, PTGDS, PTPN12, MYOC, ADAMTS2, GAS6, PRDX6, CD36, NAGPA, AK2, FSTL1, GGACT, SPINK5, MST1, THBS4, PCDH12, NIT1, CFI, XPNPEP2, TYRO3, CNTN5, LSM7, NUTF2, MPP1, TTR, VCP, CGREF1, SERPIND1, PILRA, ENPP2, C7, CNTN4, CTSD, LILRA2, HBG1, DLL1, KRT77, FDPS, MRPS14, PPA1, HRC, SIRPB2, PTPRK, CRKL, HDHD2, ITGA11, CCDC43, HSPA6, MYL3, BPGM, ALDOB, PSMB1, APOH, CHST10, ADIPOQ, CHMP4A, TWSG1, KRT13, RAB14, GALNT10, CD48, ANPEP, LRRC4B, MCAM, NECTIN2, COL4A2, RILPL1, TPM3, ST3GAL1, GLOD4, CD163, NHLRC3, DDB1, CAVIN2, CAMP, VASN, BCAM, TNFRSF21, HMBS, PTPN6, SLC3A2, RBP2, FGL1, FKBP1A, PITPNB, KRT5, DPP3, CNDP1, SPP2, ATIC, NID2, FBN1, CRYZ, BST1, OGN, BLVRA, TANGO2, TGOLN2, PRDX4, ITGA2B, MGAM, CST3, CAMK2D, LILRA1, PRCP, CNTFR, PGK1, VASP, BROX, NIBAN1, CLN5, DTD1, CCT4, ANK1, MTPN, PGD, DSC1, UROS, APOA5, BLMH, PDCD1LG2, ANXA11, RFESD, SPP1, C2, MAN2A2, GBE1, GUSB, PPM1F, SDCBP, HPD, DBNL, CDH17, FABP3, CASP14, NRCAM, CTHRC1, GRHPR, SOD2, CES1, SERPINA12, AHSP, ICAM1, WBP2, NAGA, SMPDL3A, OMD, JUP, PKDCC, GOT1, SUSD2, CADM4, MAN2B1, NAPA, HSD3B1, COL6A1, LGALS7, B3GALNT1, PDE5A, TAGLN, IL33R, CFL1, DKK3, ARPC3, LRRFIP2, LRRN4, RGCC, C1QTNF5, PI3, LBP, PLPBP, ITGB3, PPBP, ACP1, ADAM15, CA2, JCHAIN, PRSS2, FCN1, SRGN, ITGA2, MAN1A1, WIPF1, HK1, TIMP2, ZNF195, TPP1, PGAM1, S100P, PDIA3, S100A11, SPINT1, ADGRG2, CALCOCO1, PHYKPL, SFTPD, RAN, CPM, NAP1L4, PSMA5, PTPRZ1, DOT1L, CSTA, NSFL1C, DDI2, LYNX1, PEPD, MYH1, TREML2, TNC, KIT, PLTP, HEBP1, PSMB2, ETF1, HP, KRT16, NCAM1, TFRC, ADGRG6, CP, SELENOP, ERVMER34-1, TXNDC12, NT5E, CSRP1, CPVL, UBE2L3, CPQ, SKP1, SHBG, CD96, TAOK3, CHIT1, IGFBP1, AKR7A2, PLIN3, PTPA, TYMP, LZIC, FCMR, FLT3, GP1BB, HPX, CD99, DDT, CARHSP1, FYB1, LTBP1, MMRN2, LGALS3BP, LTBP4, CILP, NAPRT, GGT5, PRSS1, KRT17, EEF1B2, AEBP1, SERPINA6, SERPINF2, HGS, LMNA, C8G, PSAT1, ZYX, PLA2G7, PITPNA, PON3, AGA, TUBA8, PPP1R7, SERPINC1, MYL1, TAGLN2, CST6, GSTO1, ASL, PAK2, TAX1BP1, EPHA4, PODXL, GLUD1, SIRPA, ENO3, SCN9A, CILP2, COL17A1, MYCL, BID, SELL, STMN1, RET, ITIH1, H6PD, CD248, MEGF8, RGMA, ATP1B1, KRT78, IVL, RAB7A, PSMD5, LAMB1, THBS3, MESD, ATOX1, HRG, PGLS, DBN1, FGFR4, YWHAQ, LSAMP, ANXA1, SLAIN2, SIGLEC14, OTUB1, TALDO1, CNTN1, ST3GAL6, CCDC40, ADA2, PAPLN, SH3BGRL3, ATP6AP1, PRKCSH, CPN2, ERAP2, IGF1, PTPRD, PCSK9, SEMA4A, KRT33B, PSMB9, CSPG5, PPP1R14A, LTA4H, PTPRJ, APOC1, SUGT1, AXL, CD1C, HSPA5, CALM1, VCL, F8, HYOU1, KCTD12, ACO1, GSR, DSC2, PLXNB2, STK24, CAST, ANXA5, SPON2, CALD1, SLC39A10, MATN2, GFUS, EFEMP1, IFNAR1, VCAN, FETUB, CPD, CAPN2, OLFM1, ACP2, TTN, PI16, JPT1, CCDC126, EIF4H, MME, PRG4, TNN, DSG2, RAD23B, FRMPD1, DBI, APCS, PKHD1L1, PON1, AHSG, FAM234A, MYDGF, APP, LAMB2, TPM2, USP15, NAP1L1, GP6, MARCO, SERPINA1, PPIB, LGALSL, USP14, PROS1, FABP5, CTSC, TSC22D1, NCSTN, PSMD9, CD34, SGTA, CAP1, KRT8, SERPINA3, COL2A1, CAMK2B, LRP1, PACSIN2, PSMB6, HINT1, CHAD, PGM1, CAPN1, LENG8, CHL1, CSF1, SKAP2, FBLN7, HMCN2, CALR, ESD, COL5A3, GFRA2, UBE2D3, AGT, ALAD, CFH, GGCT, MYL4, NUCB1, PSMD10, PDCD10, CD5L, TRHDE, CLTA, RELN, FCGR3B, B2M, RDX, LIMS1, TP53I3, TPD52L2, DPEP1, CCS, UBA7, TLN1, SCARA5, SERPINB12, LDHA, S100A4, BHMT, PTPRG, CA13, ATF6B, ARMH4, PDIA6, NHLRC2, HBZ, CLEC16A, GSS, ATF6, TMED8, TJP2, DPP7, NAXD, DMTN, CAPZA2, HSPG2, CDH11, DCN, PDGFRA, KRT9, ITIH4, FIBCD1, MYRF, RASA3, ORM1, FLG2, PHPT1, PTRHD1, S100A8, C9, PLS3, ARSG, PFN1, DGKA, NRP1, PROCR, DSP, PFDN5, GGT1, FERMT3, CLCA4, EMD, PLG, EFNB2, IGDCC4, VMO1, SRL, CDH6, PM20D1, ANTXR1, PAEP, PPIC, TXN, S100A12, LMAN2, HSP90AB1, CSTB, KLK6, CALU, GALNT2, TKFC, CORO1A, CADM1, FBLN5, C1QC, PNPO, PLXNA1, NIT2, C1S, SERPINB6, C3, CTSL, AHCY, PGC, REXO2, LILRB5, ZC3H3, NTRK2, APOA4, PSMB5, GP5, IGF2, GGT7, KRT2, FTH1, CLEC3B, GALNT7, NPEPPS, LSR, BCHE, EPHA1, CCT8, THSD1, PSMA1, NUDT2, CALML5, NCK2, MMP2, ENO2, LRG1, FTL, FBP2, ACLY, LCP2, GOLM2, BTAF1, VNN1, HSPA13, TBC1D1, CEACAM1, MXRA5, ADGRL4, CUTA, GANAB, HBQ1, DCUN1D1, PTPRS, GPI, GCLC, ACAN, UBR4, CDH1, SPTA1, TMEM25, B3GNT8, CD14, ADGRL2, PVR, ANG, SAA2, CDON, CD58, BOLA2, SND1, F2, ZNF185, GPLD1, IMPA1, ECE1, GHRL, ST13, FCGRT, DNM1L, GDA, SELPLG, SERPINB9, PPIL3, PYCARD, PSMA6, CSPG4, ARHGAP1, FURIN, SEMA4B, ACTR3, LCN2, ENPP3, PDIA4, HSP90B1, ACTR2, NECTIN3, CDH19, PZP, GMFG, AK1, HABP2, VCAM1, LCN1, PCDH9, PCBD1, PRAP1, FAM20A, FUCA1, LIPG, PROZ, ARPC1B, CR1, GALNT6, COLEC11, POMGNT1, CNPY2, CD209, APEH, TUBB1, TFG, PLBD2, ISOC1, IL1RAP, KRT80, CBLN1, GOLM1, NME2, GPD1, ALDH1A1, PEA15, LDLR, PCDHGC3, PDGFRB, SNAP23, RPIA, GRAP2, YOD1, TXNL1, PCBP1, S100A7, SCAND3, CETP, FLG, THOP1, MANBA, MAN1C1, TMSB4X, CAMK1, FGL2, GDI2, IGFBP3, EPB41, CAPZB, DCBLD2, RNH1, CD9, ITGB1, SERPINA11, LASP1, ADAMTSL4, IGFBP5, SEZ6, ACE, FCGBP, CKM, C4BPA, KIAA0319L, ALB, ITIH3, RNPEP, GMFB, PAM, TIE1, ECI1, STIP1, ADM, FH, COL3A1, MPST, PCMT1, IL1R2, PMEL, FKBP3, TPM4, SEMA4G, FHOD3, HGFAC, HEPH, IGLL5, STRAP, NEO1, HCLS1, SSC5D, CYTL1, GOLIM4, SEMA7A, COL18A1, KRT10, RPLP2, FCAMR, SERPINI1, MRC1, APOC2, FCN3, TUBB, VPS72, CENPE, TKT, ART3, ALDOA, XPNPEP1, UBAC1, SDC1, ITIH2, SUMO2, BOC, MYL6, INHBC, AMBP, UBE2N, UBA1, ROR1, MADCAM1, ERAP1, APOA1, MAN2A1, SAA4, DDR1, MINPP1, HEXA, PARVB, SERPINB1, ERP44, ADAM9, KDR, IGFBP7, ADD1, ILK, CHGA, ABHD14B, PSMB4, LYZ, SDK1, EHD3, PLEK, VGF, CAPNS1, DNPH1, WRAP73, ANGPTL8, SERPING1, QSOX1, TRIM11, LAMA2, MSLN, NPC2, PLXNC1, WNK1, COPS4, MYH9, HPRT1, STX7, GGH, FGB, RCN1, NUCB2, PGM2, PKM, COMP, CCT3, THBS1, DDAH2, TIMP1, CTSS, IGFBP2, PROC, AOC3, ERBB4, RNASE6, LRP11, CPA1, FAM20C, VPS29, CDH5, IL18BP, SEMA3G, TMCC1, UROD, ASAH2, WDR13, POSTN, NME1, DSC3, SULT1A2, CRK, MSN, IQSEC2, PEBP1, TREH, ALCAM, RECK, F13B, BTK, STOM, NOTCH3, PAFAH1B1, TPD52, OAF, PITHD1, COLEC10, TBCA, SNX3, IGFBP6, GNPTG, ARPC5, APOF, RNASE2, CDH2, CD44, PDAP1, EFNB1, LGALS1, LECT2, CNST, SEZ6L, CIAO2A, PTPRC, PCDH18, ADAMDEC1, ANGPTL6, PLXDC1, ARHGDIA, F10, PIGR, ACHE, EPHB4, ENPEP, STAB1, NHERF1, MAP1B, DSTN, CRHBP, ACYP2, SLC38A10, RARRES2, NRP2, SEZ6L2, DARS1, PSME4, SELENBP1, BLVRB, HSPA8, EXT1, NCAN, LRRN1, UGP2, HRNR, GCLM, NTM, CLC, PSME1, HPR, PRSS8, CNTN3, AMY1A, RTL9, PTK7, MEPE, MMP9, SPN, B3GAT3, TECTA, SIRPB1, CFB, NAGLU, FUCA2, F12, EGLN2, CBLN4, DCBLD1, VSIG4, ASGR2, COTL1, LAP3, TRIM35, GHR, MYH7, SDF4, CLIC1, ADAMTS13, C1QB, CDH23, AKR1A1, MAPRE2, SCGB1A1, ANXA3, MMRN1, MAT2A, LRBA, CA3, ECM2, NME3, ST14, TG, PARK7, SEMA3F, CANT1, FCGR3A, PCBP2, PSMA4, CRP, HEXB, SLITRK3, CHRDL2, ITGA7, DSG1, IDS, TXNDC15, MGAT1, CHST3, ADD2, OIT3, GPT, PLCB1, FLNA, ACP5, DNM3, CD55, OSCAR, CD46, GPC1, PRKAR1A, B4GAT1, COL6A2, GP2, PMVK, CUL4B, IGF2R, GDI1, PFAS, FAM151A, MYOM3, PRDX5, CDKN2D, ADAM22, ACTA1, COLEC12, LILRB1, GC, AMH, DPT, KIF2A, EPHA7, LRRC25, SVEP1, GKN1, PCDH17, VIM, ECM1, HBD, TBCB, GLO1, SIAE, HMGB1, CMPK1, PTPRF, NEGR1, PNP, TMSB10, CPA4, C1RL, FMOD, FXYD2, PDIA5, FN1, ITLN1, TXNDC17, FLT4, COL1A2, PFDN1, AZGP1, CYCS, NCAM2, LOXL1, FHOD1, NAGK, BASP1, STX11, GALT, ACYP1, CSK, F9, ENG, SPINK1, MET, KRT14, RGMB, ABI3BP, CAPZA1, TCAP, ICAM3, COL11A2, FGG, MAN2B2, MXRA8, CDC5L, AGR3, NQO2, GLRX, IL13RA1, IDH1, ADH1C, RAB27B, MOB1B, COL6A3, SBSN, PCK2, PYGB, CSF1R, SAA1, L1CAM, UBE2K, UGGT1, LTF, GNS, FKBP2, IL6ST, ERP29, P4HB, SELE, SELP, COL5A1, FAS, OSMR, CMBL, ALDH9A1, TGFBI, CEMIP, PSMA7, LCP1, CTSZ, H4C1, ART4, DOCK4, APRT, SERPINA7, DAG1, ST8SIA4, UROC1, DPEP2, PLXDC2, CSF2RA, COL1A1, MB, WASF2, GCNT2, MMP14, TXNDC5, PECAM1, ELOC, PSMA3, PRSS23, MTAP, ROBO1, RAB11FIP4, ANXA2, ICOSLG, TGFB1, CORO1B, APOC3, APOB, ENSA, USP42, UBE2V1, MERTK, YWHAZ, FABP4, GASK1A, EIF4B, THADA, CCDC80, LEP, NANS, MIA3, HEG1, MASP1, OLA1, CTBS, PLA2G15, PAFAH1B3, INHBE, NIF3L1, KNG1, APOA2, HSPA4, SZRD1, ATP2A3, AHNAK, C8B, ALDOC, MYH4, SHANK1, INTS15, GALNS, FCGR2A, CAND1, MGP, HPSE, RGS10, COL12A1, AMY2A, CTSH, EXT2, EIF4E, MASP2, PDLIM1, ADGRF5, UCHL3, PCYOX1, PRDX1, ATP7A, PSMB8, PCBD2, ANTXR2, PFDN2, KRT6A, MLEC, ZG16B, C9orf40, PCDH1, CFD, REG1A, PIN1, IL18, SCG3, UMOD, NEDD8, TF, TCTN3, BIN2, GP1BA, AKAP12, PIP4K2A, PLEC, NELL2, VTN, SERPINA5, SUMO3, GAPDH, GRB2, DMKN, CDV3, SPTB, KRT1, TEK, FABP1, NRGN, PRDX2, ADAMTSL2, ENTPD5, ITGA5, F11, ORM2, LPA, SKIDA1, TOLLIP, RTN4RL2, LXN, EMILIN3, ANGPTL3, CPB2, DBH, SERPINE1, LMAN1, FGA, ENO1, SRI, CDC37, AFM, SOD3, FBLN1, TPM1, FLNC, HDGF, GUCA2B, ADH1A, EFNA1, MRC2, LAMA3, FAP, CHGB, CAT, CNN2, PPCS, APOD, YWHAG, LYPD3, IGLL1, FAM20B, KLKB1, RETN, FAM3C, SERPINA10, PTH, SPARC, MYH3, BMP1, TPT1, HSP90AA1, G6PD, CEP70, FBP1, OPTN, FGFR3, C1orf56, ITGB2, DUSP3, ARRB1, PSME2, HEBP2, CTSF, CD33, TMEM132C, GALM, COL15A1, CDH3, ARHGAP6, QSOX2, PPIA, SLC39A14, ALPL, PEBP4, SOD1, CR2, EPS15L1, SPON1, SUSD1, ARHGDIB, ITGA6, SEMA6A, SERPINF1, POFUT4, SERPINA4
